Paper: PMC10799059 (part 1 of 4)
Source: Rummagene, which extracts columns of genes from supplementary tables. Genes are given as human symbols even where the study used another organism, and not in the table's order.

Column: 41598_2024_51681_MOESM3_ESM.xlsx-Supplementary_Table_2-Metastasis-associated_pathway_gene_sets
Genes (35): CD24, CDC50B, CDH1, CDH11, CDH3, CDH4, CLDN7, CRB3, CXADR, DMKN, DSC2, DSP, EPCAM, EPPK1, F11R, GJB2, GJB3, MAL2, MARVELD2, MPZL2, MUC1, OCLN, PATJ, PCDH7, PKP3, PMEPA1, PPL, SCEL, SFN, SH3YL1, SHROOM3, SYTL1, TACSTD2, TSPAN1, TSPAN15

Column: 41598_2024_51681_MOESM3_ESM.xlsx-Supplementary_Table_2-Unnamed_1
Genes (25): ACKR2, AKAP13, BCL2L10, CDH10, CYP19A1, CYP7B1, EDN2, EPS15, FOXO1, GIMAP6, IDS, IFI44L, LFNG, LRRC2, NTF4, OLIG2, PAPPA, PAXX, PCDH9, REST, RGPD1, SECISBP2, TCOF1, TOB2, WNT2

Column: 41598_2024_51681_MOESM3_ESM.xlsx-Supplementary_Table_2-Unnamed_2
Genes (5): CDH10, EDN2, PAPPA, PCDH9, WNT2

Column: 41598_2024_51681_MOESM3_ESM.xlsx-Supplementary_Table_2-Unnamed_3
Genes (35): ANLN, APLP2, CD63, CDH2, CLIC4, CTSB, CX3CR1, DSG2, EDNRB, EMP1, ENC1, FGG, FZD1, HMMR, ITGAV, L1CAM, LUM, MFAP1, MMP2, PFN1, PRKCA, RAB1A, RAN, RRAGA, SDCBP, SELENOP, SERPINA3, SMARCA1, SPA17, SPARC, TUBA1A, TUBA3C, TUBA4A, TUBB3, VCAN

Column: 41598_2024_51681_MOESM3_ESM.xlsx-Supplementary_Table_2-Unnamed_4
Genes (18): AKT1S1, APLP2, CD63, CHN1, EMP1, ENC1, KIT, L1CAM, MAGEA6, MAL, MITF, PDGFRA, PMP22, PTPRZ1, S100A10, SDCBP, SELENOP, SETX

Column: 41598_2024_51681_MOESM3_ESM.xlsx-Supplementary_Table_2-Unnamed_5
Genes (194): ACADM, ACSL3, ADK, ADSL, AK4, AKR7A2, AKT1S1, ALDH1A2, ANLN, ANO6, APEX1, APLP2, ARID5B, ASH2L, ATL3, ATP5MGL, ATP6V0B, ATP6V0D1, ATRAID, BCCIP, BRK1, BTF3, BZW1, CA9, CASP5, CAV1, CBFB, CCT5, CD63, CDC5L, CDH2, CDKN1A, CDYL, CGA, CHCHD1, CHCHD2, CKS1B, CLIC4, COX6B1, COX8A, CTSB, CX3CR1, CXCL12, CYC1, DAD1, DCAF13, DCK, DHRS11, DSG2, DUSP12, EDNRB, EIF1B, EIF3H, EIF5, ELOC, EMP1, ENC1, ENO1, EPB41L3, EXOC2, FAIM, FAM114A1, FGG, FHL1, FZD1, GABARAP, GGH, GHITM, GLO1, GNG12, GOLT1B, GON7, GRB2, GSTA4, GTF2H2, H3C4, H4C2, H4C3, HIBADH, HMMR, HSPA8, IDE, IFITM2, IFRD1, IGFBP1, IL33R, ITGAV, KIF11, KIFBP, KLF10, L1CAM, LAMTOR5, LAPTM4A, LHFPL2, LIPA, LRPAP1, LUM, MAGEA6, MAL, MAP4K3, MAPRE1, MDH1, MDM2, METTL13, MFAP1, MMADHC, MMGT1, MMP2, MRPL15, MRPL37, MRPS22, MYB, NCOA4, NDUFAB1, NDUFB11, NDUFB3, NHP2, NME2, NPC2, PAICS, PCID2, PDE5A, PFKM, PFN1, PLAAT3, PMM1, PMP22, POLR3K, PPP1R3C, PPP1R8, PPP2CB, PPP2R5C, PRDX5, PRKAR1A, PRKCA, PTPRZ1, RAB1A, RABAC1, RAN, RBM4, RCBTB2, RNASE4, RPL10A, RPL35A, RPS10, RRAGA, S100A10, SCD, SDCBP, SDHD, SELENOP, SERINC1, SERPINA3, SET, SHB, SKP1, SLC25A17, SLC25A33, SLC30A6, SLC38A9, SMARCA1, SMDT1, SMIM12, SPA17, SPARC, SPCS1, SRI, STK24, TCEAL9, TGFBR2, TIMM10, TMBIM4, TMCO1, TMEM248, TMEM258, TMEM50B, TMEM9B, TP53I3, TUBA1A, TUBA3C, TUBA4A, TUBB3, TXNRD1, UBE2D2, UBL5, VBP1, VCAN, VDAC1, VKORC1, VMA12, WEE1, XRCC5, YWHAQ, ZNHIT3

Column: 41598_2024_51681_MOESM3_ESM.xlsx-Supplementary_Table_2-Unnamed_6
Genes (150): ABHD17A, ACACB, ACADS, ACTN1, AHR, AKAP13, AMY2B, ANO10, APOL6, AQP1, ARHGAP6, ATP8B4, BIN1, BRMS1, BRWD1, C3orf85, CCR10, CD34, CFLAR, CHPF2, CIRBP, CKMT2, CLEC11A, CLU, CNRIP1, CORO1A, COX7A1, CPPED1, CTBP2, DAB2, DDX24, DISP1, DOK1, DORIP1, DTWD1, DUOX2, EHD1, ENG, EP400, EVA1B, F13A1, FADS3, FAM174C, FAM3A, FBXO32, FRMD4A, GABARAPL1, GALNT6, GATA2, GGTA1, GMFG, GSDMD, GTF2F1, GYPC, HEMK1, HLA-DRA, HP, INO80D, INSYN1, IRF3, ISOC2, ITGAL, KLHL2, KLHL22, LAMP5, LPAR5, MAN2B1, MARCHF2, MKKS, MR1, MS4A6A, MVP, NAGK, NALCN, NBN, NEIL2, NHS, NME3, NR1H2, NUDT6, PABIR1, PARM1, PARP10, PDK2, PGAP3, PGGHG, PHLDA3, PIP, PLEKHA2, POU5F1, PPFIBP1, PPM1M, PRAG1, PRRX1, PTK2B, PTP4A3, PTPN4, PWWP3A, R3HDM1, RAB4B, RASSF4, RASSF7, REX1BD, REXO1, RGL1, RIN2, RNASEL, RND1, RNF213, SASH3, SECISBP2, SELENOM, SELPLG, SEMA5A, SIDT2, SIL1, SIRPA, SLA, SLC25A20, SLC25A37, SLC39A3, SLC52A3, SPON2, STAB1, STK11, STK17B, STRN, TAF3, TBC1D8B, TFDP2, THEM4, TLR5, TMC5, TMEM50B, TNFRSF1A, TOB2, TRPV2, TSPAN4, TTC17, TULP4, TUT7, UBN2, VWA5A, WASHC3, ZBTB17, ZBTB20, ZNF404, ZNF45, ZNF641, ZSCAN16

Column: 41598_2024_51681_MOESM3_ESM.xlsx-Supplementary_Table_2-Unnamed_7
Genes (215): ADNP, AGAP1, AMD1, ANKRD54, ARPP19, ARX, ASF1B, ATF2, ATP6V0A2, AURKA, AZI2, AZIN1, BCL7A, BIRC5, BPTF, BUB1, C5orf22, CAND1, CBFB, CBLL1, CCDC15, CCDC47, CCDC57, CCNA2, CCNB1, CCNB2, CCNY, CDC23, CDC6, CDK1, CDK2AP1, CDYL, CEBPG, CENPA, CENPF, CENPN, CEP57, CHEK1, CKAP5, COPS8, CREB5, CRKL, CRY1, CSE1L, DBF4, DCTN4, DDX21, DEPDC1, DHFR, DKC1, DLGAP5, DNAAF2, DSP, ECT2, EFHC1, EIF1, EIF4A3, EIF4E, ELAVL1, ERCC6L, FANCI, FEM1A, FEN1, FNDC5, FSD1L, G3BP1, GAS2L3, GET1, GID8, GMNN, H2AZ1, HBS1L, HMGB3, HMGXB4, HNRNPA2B1, HNRNPD, HNRNPDL, HNRNPH3, HNRNPK, HNRNPR, HNRNPU, HSF2, HSP90AA1, HUWE1, IFT74, IFT81, KCTD6, KDM6A, KHDRBS1, KIF11, KIF1B, KIF4A, KLC1, KLHL23, KNL1, KNSTRN, LARP4, LCA5L, LMNB1, MACROH2A1, MAD2L1, MAPK1, MAPKAPK5, MARCKS, MCM10, MEAF6, MED14, MLLT10, MNS1, MPHOSPH9, MRPL42, MTDH, MXD1, NAP1L1, NCAPH, NCBP2, NDRG3, NEMP1, NF1, NFIB, NONO, NRAS, NSD2, NUP153, NUSAP1, ODC1, OR4F3, P4HA1, PAGE2, PAIP1, PAK2, PATL1, PBK, PCBP1, PCNX1, PHF10, PLD6, PLK4, PLOD2, PNMA1, PNMA8A, PPP1R14C, PPP2CA, PRELID3B, PREPL, PRKDC, PSMD10, PTGES3, PTP4A1, RAB22A, RAB28, RAB7A, RABGAP1L, RABGGTB, RACGAP1, RAE1, RBBP4, RCOR1, RFC4, RFC5, RHBDL3, RLIM, RMND5A, RNF138, RRM1, RRM2, RRN3, SEC23A, SEC24B, SFPQ, SGMS2, SLC35B4, SMC1A, SMC4, SMS, SNRPD1, SQLE, SRD5A1, SRSF1, SRSF12, SRSF2, SRSF9, SSRP1, STK24, STRN3, SUMO4, TARDBP, TFDP1, TFRC, TLK2, TMEM33, TPX2, TRA2B, TSR1, TSR2, TTF2, TUBGCP4, TYMS, UBE2C, UBQLN2, UBXN2B, UNK, USP13, USP9X, VBP1, VDAC1, WAC, WBP11, WDHD1, YBX1, YTHDF1, YWHAE, ZIC2, ZNF318, ZNF550

Column: 41598_2024_51681_MOESM3_ESM.xlsx-Supplementary_Table_2-Unnamed_8
Genes (309): ACYP2, ADIRF, AHI1, AHNAK2, ALDH7A1, ALKBH3, ALOX15B, AMD1, AMDHD2, ANKH, ANO7, ANTXR2, ANXA11, APCDD1, ARHGAP27, ARHGEF10, ARL5A, ARMCX1, ASAP3, ASB2, ATF3, AXIN2, AZGP1, B2M, B3GALNT1, B3GALNT2, BBOF1, BCAS1, BMP4, BMP7, BMPR1A, BOC, BTG2, C11orf52, CAB39L, CACHD1, CACNA2D1, CAPS, CAV2, CCN2, CCN3, CD38, CDH10, CFL2, CHRM3, CIMAP3, CIRBP, CLCN7, CNOT6L, CNST, CNTN3, COL13A1, COL8A2, CRISPLD2, CTSO, CUEDC1, CWH43, CYBRD1, DACT3, DBNDD2, DDR2, DEF6, DNAJC10, DNALI1, DPH3, DPP4, DUSP1, DUSP2, DYNC1I2, ECHDC1, ECRG4, EFEMP2, EFS, EGR2, EGR3, EIF3A, EIF3J, EPHA3, EPHB6, ERBB2, EVA1C, EYA4, FAM107A, FAM135A, FAM3B, FBXO2, FBXO22, FGF13, FGFR2, FGL2, FHOD3, FMOD, FOS, FOSB, FUCA1, GABBR1, GHDC, GLI3, GLIS2, GOLM1, GPX7, GSTA4, GSTM5, GSTO2, GSTT2, HEXA, HPS1, HSD17B14, HSPB8, IDNK, IER2, IGFBP2, ILDR1, INTS11, IQGAP2, IRAG1, ISL1, ITGA4, ITGB8, ITIH5, JAM3, KAT5, KCNN4, KIAA1191, KLF3, KLF4, KLF6, KLK10, KLK11, KLK3, KRT15, KRT5, LFNG, LHPP, LIMS2, LPAR1, LRMDA, LSAMP, MAGED2, MAN2B2, MAP3K20, MCC, MCTP2, ME3, MED11, MEGF6, MICA, MISP, MLLT10, MN1, MOXD1, MRGPRF, MRPL45, MTPAP, MVB12B, MVK, MX1, MXRA5, MYG1, MYLK, NAGLU, NBL1, NDFIP2, NDNF, NECAB3, NEFH, NEXN, NFIA, NINJ2, NR2C2AP, NR4A1, NSMCE4A, NT5DC1, OGN, P2RY1, PAK1, PAMR1, PARM1, PCDH18, PCDH7, PCOLCE2, PDE4B, PDE5A, PDGFC, PDPR, PDZRN4, PER3, PGM5, PI15, PIGT, PKP1, PMEPA1, PNRC2, PODN, POMT1, PPM1L, PPP1R12B, PPP1R14A, PPP3CB, PRICKLE2, PRPF40A, PRRX1, PSD2, PSD3, PSPC1, PTGS2, PTN, PTPRN2, PWWP2B, PYCARD, QTMAN, RAB23, RAB27B, RAB34, RAB40B, RAB4A, RAMP2, RARRES1, RASL12, RASSF4, RBFOX3, RBM24, RGCC, RILPL2, RLN1, RNF10, RNF150, RNF180, RNF43, ROBO2, ROGDI, RORB, RPS27L, RRAD, RRAS, RWDD2B, SCD5, SCN7A, SELENOM, SEMA3C, SERPINB5, SERTM2, SFRP1, SFT2D3, SLC15A2, SLC20A2, SLC22A17, SLC30A4, SLMAP, SMAD3, SMAGP, SMIM1, SMOC2, SMPDL3B, SMTN, SORBS1, SORBS2, SOX2, SPATC1L, SPOCK3, SRRD, SSPN, STARD13, STAT2, SWT1, SYNGR4, SYNPO2, SYS1, SYTL1, TBC1D9B, TEN1, THBS4, THSD4, TIGD2, TM9SF1, TMEM106B, TMEM129, TMEM150C, TMEM98, TMSB15A, TNIP1, TNS1, TOP6BL, TRAPPC1, TRIM29, TRMT6, TSHZ3, TSPAN15, TSPAN2, TUBB6, TWIST2, TXNDC11, UPK3A, VMA12, VMP1, VPS36, VSIG2, WFDC1, WFDC2, WNT5B, XAB2, ZBTB4, ZCCHC3, ZFP36, ZMYND11, ZNF483, ZNF532, ZNF641, ZNF747

Column: 41598_2024_51681_MOESM3_ESM.xlsx-Supplementary_Table_2-Unnamed_9
Genes (43): ABI2, AGGF1, AHI1, ANXA11, APCDD1, ARL5A, B3GALNT1, BOC, C12orf57, CHMP4B, CIRBP, CRYBG1, CRYL1, EFHD2, ETHE1, FOS, G3BP1, IER2, INTS11, KCTD3, MAGED2, MRC2, MSRB2, NOP53, NR4A1, NT5DC1, PBXIP1, PHB2, POMT1, RAB34, ROGDI, RPS27L, SELENOM, SFRP1, SORBS2, STAT6, SYTL1, TM9SF3, TOMM20, TRAPPC1, WAS, WNT5B, ZDHHC4

Column: 41598_2024_51681_MOESM3_ESM.xlsx-Supplementary_Table_2-Unnamed_10
Genes (37): AK4, AR, BASP1, CBX4, CELF1, DDX17, DENND11, EIF1AX, ENTR1, G3BP1, GIT1, GNL3L, GRB2, GRINA, H2AZ2, HSP90AA1, HSPD1, IBTK, IRF2BP2, JPT1, KMT2E, KMT5B, LARP1, METTL2B, MSI2, NOL8, NUCKS1, NUFIP2, PABPC1, PCBP2, RALA, SOD1, TUBA1B, UGT2B15, YY1, ZNF587, ZNF605

Column: 41598_2024_51681_MOESM3_ESM.xlsx-Supplementary_Table_2-Unnamed_11
Genes (190): ABHD5, ACSM3, ADAM10, ADAM17, ADD1, AGO2, AGO4, AIG1, AK4, AP2B1, AR, ARHGAP1, ATG4D, ATXN2, BASP1, BCL2, BOD1L1, BPTF, BTNL9, CAMSAP1, CBX4, CBX5, CDK18, CDK2, CDKN2D, CELF1, CEP63, CHORDC1, CLDN5, CNTLN, COX19, CPEB4, CRB2, CSNK1G2, DAZAP1, DCAF7, DDIT4, DDX17, DENND11, DNAJC3, DONSON, DUSP8, DXO, DYNC1H1, E2F3, EIF1AX, EIF5, EML4, ENTR1, EP400, EPB41, ESR2, FBXO45, FGFR1OP2, FN1, FNBP4, FOLH1, FOXM1, FSCN1, FUS, G3BP1, GNL3L, GOLT1A, GPATCH2L, GPR158, GRAMD4, GRB2, GSK3B, H3C10, HBA1, HBB, HBD, HBE1, HES6, HMBOX1, HOXC6, HS6ST1, HSPA1A, HSPA6, HSPE1, IBTK, INTS8, ITPR1, JPT1, KANSL1, KCNJ15, KLHL28, KMT2C, KMT2E, KMT5B, LARP1, LONRF2, LRCH3, LRRC58, LSMEM1, LYN, MAGOHB, MAP4K4, MORF4L2, MPO, MSI2, MTF2, NBPF14, NCAPH2, NECAP2, NFATC1, NFATC2IP, NGF, NKTR, NOL8, NPIPB3, NSD1, NTM, NUB1, NUPR1, ORC6, OSBP2, P4HA1, PAAF1, PABPC1, PAICS, PCBP2, PDK1, PDLIM5, PDP1, PGP, PLXNA1, POLR2A, PPP2R5C, PRAP1, PRB4, PRKAB2, PRLR, PRRC1, RAB12, RAB6B, RALA, RBBP5, RBBP6, RBM39, RIPK2, RNF149, RPL37, S100A8, SACK1F, SECISBP2, SEL1L, SFPQ, SHPRH, SLC16A1, SLC7A5, SMG1, SPG11, SPIN1, SPP1, SULT1A2, TAF1D, TAOK1, TARS1, TBC1D24, TERF1, TGFBRAP1, THBS2, TIPRL, TM2D1, TMCC1, TMSB10, TPX2, TRIM3, TRIO, TYRO3, UBE2D3, UBE2O, UBE2Z, UBFD1, UGT2B15, VCAN, VEGFA, WDFY1, WNK1, ZBTB7A, ZFP36L1, ZFYVE16, ZMYND8, ZNF148, ZNF281, ZNF395, ZNF587, ZNF605, ZNF621

Column: 41598_2024_51681_MOESM3_ESM.xlsx-Supplementary_Table_2-Unnamed_12
Genes (137): ABCB1, ABCC3, ACSL3, ACVR1, ACVR1B, ALAS1, ALCAM, ALDH1A1, ALDH3A2, ALDOB, ARHGAP6, ARID3A, ARID5B, BAG3, BMPR2, C1orf115, CA8, CBS, CCDC85A, CDA, CHKA, CHP1, CLUH, COL18A1, CPN1, CTNND1, CXADR, CXCL12, CXXC5, CYP3A7, CYP51A1, DDI2, DDX28, DEPDC7, DGAT2, DHCR24, DHCR7, DHRS1, DUS1L, DUSP3, DUSP6, DYRK3, ENTPD5, EPS8L2, ERRFI1, FARSB, FDPS, FGF8, GADD45A, GADD45B, GADD45G, GCNT2, GJB2, GK, GLUL, GPD1, GPT, GRHPR, GSDMD, GSE1, GSS, GSTA1, GSTO1, H2BC15, HABP2, HAMP, HCN2, HCRT, HIPK2, HMGA2, HMGCS1, HPGD, IDH1, IGFBP3, IGFBP4, IRF2BPL, JAG1, LDLR, LGALS3, LPIN2, LRP1, MAPRE3, METTL26, MOSPD3, MSMO1, MSRB1, NDEL1, NFKBIA, NHERF1, NSMCE3, OSGIN1, PCDH1, PCYT2, PLPP3, PPFIBP2, PRG4, RAB17, RAPGEF2, RASSF5, RELB, REX1BD, RHOB, SCP2, SELENBP1, SELENOP, SERINC2, SERPIND1, SH3BP2, SLC23A2, SLC25A13, SLC25A37, SLC26A1, SLC2A8, SLC35C1, SNAI1, SORBS2, SPPL3, SPRR1A, SREBF2, STOM, STX5, SULT1E1, SVIL, TGM1, TM7SF2, TMEM127, TNK2, TP53INP1, TRIB3, TSC22D2, TSPYL2, TTC39C, UBE2L6, UGT2B10, UGT2B15, ZFP36L2, ZSWIM4

Column: 41598_2024_51681_MOESM3_ESM.xlsx-Supplementary_Table_2-Unnamed_13
Genes (109): AFP, ALS2, AMD1, ARHGAP29, ASNS, BCL2L14, BCL3, BHLHE40, BTG1, C9orf72, CCN2, CHMP4C, CLDN4, CLIC4, CPD, CRCT1, CSNK1E, CXCL1, CXCL10, DDIT4, DDR1, DHX32, DUSP4, EMD, EPG5, ERGIC1, EXOC7, FCHO2, FGD6, FOSL2, FOXQ1, GGA3, GJA5, GNG13, GRB7, GTSE1, HMBS, HMGXB4, HSPA4, IDI1, IER3, IFNGR1, IKBKE, IMPACT, IQGAP1, ITGA6, KCTD3, LGMN, LIMA1, LMO7, LPGAT1, MAL2, MAML2, MAP3K20, MOK, NAB1, NBEAL1, NCS1, NET1, NFE2L2, NGF, NKAPD1, NRP1, PALMD, PDCD10, PDGFA, PDLIM7, PICALM, PIGH, PIP4K2B, PLAT, PLEKHA3, PMEPA1, PRUNE1, RASSF8, RBM47, RPS6KC1, SERPINE1, SGK1, SKIL, SLC20A1, SLC29A1, SLC35D2, SLC40A1, SLC48A1, SLC6A8, SMAD7, SMURF2, SOX4, SOX9, SPATS2L, SPPL2A, SPRR3, SQLE, TBC1D1, TBCEL, TEX10, TFPI2, TGFBR1, TGIF1, TMSB4X, TMX2, TNFRSF1B, UAP1L1, UBR2, UNC5B, VCPIP1, VIM, ZCCHC10

Column: 41598_2024_51681_MOESM3_ESM.xlsx-Supplementary_Table_2-Unnamed_14
Genes (77): ACTA1, ADIRF, AFG3L2, ALDH4A1, ALDOA, ATP5F1A, ATP5F1D, BAIAP2, BMP1, CAV1, CAV2, CEBPZ, CELSR1, CKB, COL17A1, CUL1, DDB2, DTX2, DUSP7, EIF3K, EPAS1, FLAD1, FLNB, FXYD3, GJB3, GSTP1, HSPA2, IGSF3, IMPA2, ITGA3, ITGB4, JUP, KLF5, KLK10, LAD1, LMNA, MALL, MAST4, MBD2, MINK1, MRPS12, NCK1, NOP16, NOP2, PA2G4, PFKP, PHLDA2, PKP1, PLEC, PPP4C, PRODH, PRSS3, PSMD8, RAB31, S100A11, SDC4, SERPINB5, SH3GL1, SLC20A2, SMTN, ST6GALNAC2, SVIL, TICAM1, TMEM183A, TNFRSF10B, TNNT3, TOP6BL, TP63, TPBG, TRIM16, TRIM29, TTLL12, TUBA4A, UBE2M, UBE3C, VDAC3, VSNL1

Column: 41598_2024_51681_MOESM3_ESM.xlsx-Supplementary_Table_2-Unnamed_15
Genes (72): ACVR1B, ARHGDIB, ATRX, BEX4, BMI1, BUB3, C5orf15, CCND3, CD164, CD46, CDH11, CELSR1, CNN3, CNOT2, CTNNB1, CXCL8, CXCR4, DEK, DEPP1, DYRK1A, EID1, ENPP2, FADS1, FADS2, FCGRT, FERMT2, GABBR1, GANAB, GHRH, GNS, GPR107, HSF2, ID2, KDM5C, KIFAP3, MAGED1, MAGED2, MDC1, MFAP3, MFGE8, MICB, MTMR2, NFYC, PARP1, PGRMC1, PLCG1, PPID, PPIH, PPT1, PRB2, PSMB9, PTPRK, SH3BGRL, SH3BP5, SLC25A36, SLC2A3, SLC30A1, SMC1A, SPG11, TBCE, TCF12, TFAP2C, TMEM109, TMEM123, TMEM63A, TSC22D3, TUBB2B, UBXN4, WAS, XPO1, ZBED1, ZFC3H1

Column: 41598_2024_51681_MOESM3_ESM.xlsx-Supplementary_Table_2-Unnamed_16
Genes (49): ADH7, ALDH3A1, ALDH9A1, APOD, AQP3, CEACAM1, CEACAM5, CEACAM6, CLEC3B, CLU, COX6A2, ECM1, EMP1, FHL1, GMDS, GNE, HLA-DQB1, HOPX, IL1RN, KRT13, KRT15, KRT4, MAL, MSMB, MUC1, MUC4, MYH11, MYH2, MYL1, NBEAL2, NUCB2, PGD, PLA2G2A, PPL, PSCA, PTGDS, PTN, S100P, SCEL, SELENBP1, SFRP1, SLN, SLURP1, SMAGP, SPINK5, TFF3, TGM3, UGT1A4, ZNF185

Column: 41598_2024_51681_MOESM3_ESM.xlsx-Supplementary_Table_2-Unnamed_17
Genes (57): ACTN1, APOBEC3B, BMP1, CCL3, CHST2, COL11A1, COL1A2, COL3A1, COL4A2, COL5A2, CXCL1, CXCL8, DEFB4A, FAP, FN1, G0S2, IFI6, IL1B, IL6, KRT16, KRT17, LAMA3, LAMC2, LRRC15, LUM, MAGEA1, MAGEA3, MFAP2, MMP1, MMP10, MMP11, MMP12, MMP3, MMP9, MYO1B, NELL2, NTS, OASL, ODC1, PDPN, PFN2, PLAU, PLOD3, POSTN, PPFIA1, PTK7, PXDN, RBP1, SERPINE1, SLC2A3, SMOX, SPARC, SPP1, THY1, TNC, TNFAIP3, UCHL1

Column: 41598_2024_51681_MOESM3_ESM.xlsx-Supplementary_Table_2-Unnamed_18
Genes (93): AGGF1, ANGPT1, ANXA1, APC, ARIH1, BARD1, BDKRB2, BTG4, CALD1, CAPZA2, CASP8AP2, CCNE2, CCNG1, CCNL1, CD2AP, CDC27, CDK1, CLIC4, CSNK1G3, CUL5, CYLD, DNTTIP2, DST, ECT2, EGF, EGFR, ENC1, EPAS1, EPHA3, EPS8, ERAP1, ERBIN, FAS, FGF13, FN1, GDI2, GNA13, GSPT1, HIF1A, HIPK2, HNRNPC, HNRNPH1, HSP90B1, IFT57, IL13, INHBA, IPO7, ITGA4, ITGAV, LPAR1, MACF1, MET, MPHOSPH9, NAA15, NBL1, NCOR1, NRP1, NUMA1, OSMR, PAFAH1B1, PDHA1, PKN2, PNN, PRKAA1, PRKACB, PRKD3, PTEN, PTP4A1, RAB6A, RASA1, RASSF3, RB1, RBBP6, RBBP8, RBL1, RBL2, RGS17, SEPTIN10, SMNDC1, SNX3, SOCS5, SRSF9, STAG1, TACC1, TAGLN2, TDRD3, TGFB2, TNFRSF11B, TTK, TUSC3, USP16, USP9X, WDR1

Column: 41598_2024_51681_MOESM3_ESM.xlsx-Supplementary_Table_2-Unnamed_19
Genes (19): CDKN1C, CHIT1, CNR2, CSF2, DAPK2, EMP1, GPX5, H4C12, IL19, L3MBTL1, MTSS1, NGFR, NPY, PRSS16, RFC1, SMPD3, TACSTD2, TRIM31, WNT1

Column: 41598_2024_51681_MOESM3_ESM.xlsx-Supplementary_Table_2-Unnamed_20
Genes (12): ANO6, CA14, CNIH4, FZD9, GABRB3, GMPR, GPAT4, LY6E, NCS1, PRELP, PTRH2, RNF144A

Column: 41598_2024_51681_MOESM3_ESM.xlsx-Supplementary_Table_2-Unnamed_21
Genes (40): ALDH3A2, ALOX5AP, ATR, BCL2L2, CAST, CCP110, CGRRF1, CLK4, COX6A2, CWC27, EEF1A1, ERMAP, EXTL2, FBXO33, FERMT2, FKBP3, FNDC3A, HAUS4, ID2, MACROH2A2, MBNL1, MRPS25, NEK1, NIBAN1, NOP53, PDGFD, PHTF2, PNMA1, PTEN, PTPRN2, RABGGTB, RASIP1, RHOC, RPF2, RPL9, RWDD2B, SCAF11, SPART, TMEM47, TUBGCP3

Column: 41598_2024_51681_MOESM3_ESM.xlsx-Supplementary_Table_2-Unnamed_22
Genes (29): ADIRF, AKR1C3, ARHGDIB, BST2, CAVIN3, COL5A2, CPQ, DUSP4, FN1, GBP1, GLIPR1, HNMT, IFI16, IFI27, IGFBP4, IGFBP5, KRT19, MPZL2, MYL9, PTX3, RAC2, SLC2A10, SMARCA4, SPARC, SRGN, TACSTD2, TAGLN, TIMP3, VAMP5

Column: 41598_2024_51681_MOESM3_ESM.xlsx-Supplementary_Table_2-Unnamed_23
Genes (387): ABCD1, ABL1, ACSF2, ADAM15, ADAMTS1, ADGRE1, ADGRF1, ADGRG1, ADGRG6, ADPRM, AGPAT4, AGR2, AK4, AKAP1, AKR1C3, ALDH3A2, ALDH6A1, AMFR, ANAPC5, ANKLE2, ANKRD6, AP1G1, APOLD1, AQP3, AREG, ARRB1, ASTN1, ATMIN, ATP8A1, BCKDHB, BDNF, BHLHE40, BST2, C1QL1, C1orf174, C8orf33, CA12, CALB2, CAPN6, CASP1, CCDC25, CCDC69, CCL2, CCL26, CCN2, CCNE1, CCNG2, CD96, CDC42EP3, CDC5L, CDH11, CDH2, CDK11A, CDS1, CEBPD, CFB, CHML, CHST11, CILK1, CLDN4, CLDN7, CLU, COIL, COL6A2, COQ5, CPT1C, CRABP2, CRADD, CSTA, CTSB, CUL7, CUX1, CXCL1, CYFIP2, CYP1B1, CYP2R1, DDX19A, DDX41, DENND3, DNAJB4, DNAJC12, DST, DUSP1, DVL1, DYNLT2B, DYSF, ECH1, ECPAS, EEF1E1, EFEMP1, EFHD1, EGFR, EML2, EMP1, ENPP1, EP400, EPB41, ERBB2, ERBB3, F11R, FAM174B, FAM20C, FANCI, FAXC, FBXO2, FGF13, FGF5, FHL1, FHOD1, FICD, FIRRM, FN1, FOXG1, FUCA1, FUT8, G0S2, GAA, GAD1, GATA6, GBP2, GCN1, GEMIN2, GEMIN4, GMFG, GNB1, GRWD1, GSAP, GSN, GUCY1B1, H1-10, H1-4, H3-3B, HADH, HBE1, HBG2, HCFC1R1, HDAC5, HHLA2, HMGA1, HMGA2, HMGN5, HNRNPUL1, HSD17B8, HTR2C, HTRA3, ID4, IFIT2, IFIT3, IGF2R, IGFBP4, IGFBP7, IL11, IL1B, IL32, IL6, IL7R, INHBA, INHBE, INSL4, ITGA10, ITGA3, ITGA6, ITGB4, ITM2A, JUP, KAT6A, KAT7, KCNN4, KHDRBS3, KLF3, KLF7, KLHL20, KLRC2, KLRC3, KRCC1, KRT81, L3MBTL1, LAGE3, LAMB3, LAMC2, LARP4B, LARP6, LDB2, LEF1, LGMN, LIF, LIMCH1, LIPA, LMCD1, LMNA, LNX1, LOX, LRRC23, LRRC47, LRRC8B, LSM2, LSS, LZTFL1, MALL, MAST4, MATN2, MCMBP, MDC1, METTL13, METTL25B, MFHAS1, MKRN1, MMP10, MMP3, MPP1, MPP4, MPZL2, MTUS1, MXRA8, MYO10, MYO18A, MYO6, NADK, NCOR1, NDUFAF4, NEDD9, NES, NET1, NKX2-5, NOP16, NPAS2, NPC1, NPY1R, NR2F2, NR3C2, NRG1, NRP1, NSUN7, NUDCD3, OAS1, OGFOD3, OSMR, PAAF1, PAEP, PANK4, PAPOLA, PAQR8, PC, PCCA, PCM1, PDE10A, PDE4B, PDK2, PDSS2, PELI2, PGCKA1, PHIP, PI3, PIGC, PIR, PKIA, PLAAT1, PLAT, PLAU, PLD3, PLLP, PMEPA1, PNPO, POLR1C, POLR2C, PPME1, PRKCA, PRR16, PRR29, PRSS1, PRSS2, PRUNE1, PSMB9, PSMC3IP, PSME3IP1, PTK6, PTK7, PTN, PXDC1, PXN, QPCT, QSER1, RABEP1, RABIF, RAD51C, RADX, RARG, RBBP4, RBL2, RCAN2, RFC5, RGCC, RGS4, RUNX2, S100A2, S100A4, S100P, SAT1, SATB1, SBNO1, SCG5, SDF4, SDHAF1, SEC14L2, SECTM1, SELENBP1, SELENOP, SENP3, SENP6, SERPINE1, SH3TC2, SHANK2, SHROOM2, SLC16A1, SLC16A5, SLC33A1, SLC38A10, SLC67A1, SLCO1B3, SMAD6, SMARCA1, SMIM14, SNAI1, SOCS2, SOX4, SPAG4, SPDEF, SPINT2, SPTLC3, SQLE, SSBP2, ST3GAL6, STX2, STXBP6, SULT1C2, SYNJ2, SYT1, TACO1, TCF4, TCF7L2, TCIM, TENT5A, TERF2IP, TFF1, TFPI2, TGFB1, TGFB2, TGFBI, THAP11, THSD4, TIGAR, TMEM101, TMEM132A, TMEM158, TMEM8B, TMT1A, TNC, TNFSF15, TNK1, TNS1, TOX2, TPK1, TRERF1, TRPV2, TSC22D1, TSPAN13, TSR1, TUBG2, UIMC1, UTP25, VAMP4, VPS37B, VPS4A, VSNL1, VWA8, WDHD1, WIPF1, WNT7A, XPO7, ZBTB33, ZCCHC8, ZG16B, ZMYND12, ZNF226, ZNF23, ZNF26, ZNF395

Column: 41598_2024_51681_MOESM3_ESM.xlsx-Supplementary_Table_2-Unnamed_24
Genes (421): ACAA1, ACAT2, ACO2, ADARB1, ADGRE1, ADGRG6, ADM, ADSL, AHI1, AIFM2, AK4, ALDOC, ALG12, ALG13, ANKRD1, ANOS1, ANTXR1, AP1M2, APOC1, APOL2, APOL3, ARFGAP3, ARL8B, ARMC8, ARNT2, ARSA, ASL, ASPH, ATG7, ATM, ATP11B, ATP13A2, ATP13A3, ATRN, ATXN10, AUP1, B3GALNT1, BASP1, BCAP29, BCAS4, BCHE, BDNF, BHLHE40, BIK, BMP3, BNIP3, BRD1, BRMS1, BST2, C10orf88, CA12, CALD1, CAMSAP2, CASP1, CASP4, CASP7, CCL2, CCNG2, CCPG1, CD164, CD24, CD34, CD40, CD82, CDH1, CDH16, CDH19, CDH3, CDH4, CDH6, CDS2, CELSR1, CEMIP, CEMIP2, CENATAC, CERK, CHRDL1, CHST15, CHST3, CITED2, CLDN1, CLDN10, CNOT10, COL4A5, COL6A2, CPD, CRELD2, CRY1, CRYBB2, CSF2RA, CSPG5, CSTA, CTNNB1, CTSZ, CXADR, CXCL1, CXCL8, CYB5R3, CYP26B1, DCTN5, DDAH1, DDIT4, DDX10, DENND10, DENND1A, DENND4A, DENND5B, DESI1, DHCR24, DIO1, DNAJB12, DNAJB4, DNAJB6, DNAJB9, DNAJC6, DUSP1, ECHDC1, EDRF1, EEF1A2, EFEMP1, EIF2AK3, ENG, ENO2, EPAS1, EPB41L1, EPB41L3, EPM2AIP1, EVI2B, F2RL2, F3, FADS3, FAM149B1, FBXO10, FHL1, FICD, FKBP1A, FLT1, FNDC3B, FST, FSTL1, FYN, FZD4, G3BP1, GABRA2, GALNT1, GGCX, GGT1, GLRX, GNAI1, GOLGA2, GPNMB, GPR21, GPR35, GRAMD2B, GRAP2, GRK5, GSTM3, HDAC4, HLA-DOA, HMGCR, HMGCS1, HOXB7, HRH1, HTR2C, HYAL3, HYI, IFIT2, IFIT3, IFNAR1, IGF2R, IGFBP5, IL11, IL13RA2, IL18, IL18R1, IL1B, IL32, IL6, IL7R, INHBA, INHBE, INSIG2, INSL4, ISG20, ITPR1, JAK3, KAT6B, KIAA0930, KISS1, KLF5, KLF7, KRT81, L3MBTL1, LAMA5, LAMB1, LAMB2, LATS1, LDOC1, LGALS8, LIF, LIMCH1, LIPA, LPAR1, LSS, LTBP1, LZTFL1, M6PR, MAFF, MAGEB2, MAPK11, MAT2A, MATN2, MBP, MCAM, MCMBP, MCOLN3, MEGF9, MFN1, MICALL1, MITF, MKNK2, MLLT11, MMP1, MMP10, MPZL2, MSMO1, MX1, MX2, MYL9, MYO1D, N4BP2L2, NACC2, NAGA, NCAPH2, NCOA3, NDRG1, NDUFA6, NDUFV2, NEDD4, NEDD9, NELL2, NEO1, NINJ2, NKTR, NME1, NNMT, NOL3, NPC1, NR2F2, NUDT13, NUP50, OAS1, OAS3, OGG1, OSMR, OSTM1, P4HA1, PACSIN2, PAEP, PAPSS2, PCDH9, PDCD4, PDE10A, PDE4B, PDE4D, PDE8A, PDGFRL, PDHX, PDXK, PELI2, PGCKA1, PHTF1, PI3, PIK3CD, PIR, PLAC1, PLAT, PLOD2, PLPP3, PLXNB2, PMM1, PMP22, PPME1, PPP2R2D, PPP6R2, PRKAG2, PRMT6, PRSS1, PRSS2, PSMB7, PTGS2, PTK6, PTPRE, PTPRF, PUS7, PXDN, PYROXD1, QKI, QPCT, RAB11FIP1, RAB11FIP2, RAB22A, RAB8B, RABAC1, RABL2B, RANGAP1, RARG, RASGRF1, RBCK1, RBKS, RBM19, RBX1, RC3H2, REEP3, RETREG1, RGPD5, RHOB, RIMS2, RND3, RNF41, RPS6KA2, RRP15, RRP7A, S100P, SAMHD1, SAMM50, SAP30L, SBF1, SCO2, SDC2, SEC14L2, SEPTIN6, SERPINB8, SERPINH1, SETX, SFN, SGPL1, SH3GLB2, SHANK2, SHFL, SHOC2, SHTN1, SLC16A1, SLC17A9, SLC1A1, SLC25A17, SLC2A3, SLC2A6, SLC30A1, SLC33A1, SLC7A11, SLCO1B3, SLPI, SORL1, SPAG4, SPTBN1, SQLE, SRGN, ST13, ST3GAL6, STXBP1, STXBP6, SULT1C2, SYNGR1, SYNGR3, TAF1B, TAP1, TBL1X, TCEA2, TCF20, TCF7L2, TCIM, TFAP2C, TFF1, TGFB2, TGFBI, TIGAR, TMEM132A, TMEM158, TMEM45A, TMEM45B, TMSB15B, TNFSF15, TNS1, TOB2, TOR1A, TOR1B, TOX, TP53I3, TPCN1, TPCN2, TPM1, TRMT61A, TSC1, TSPO, TST, TTC38, TTPAL, TUBA4A, TXNRD2, UAP1L1, UCP2, ULBP2, UTP20, VLDLR, VPS13C, WASF3, WASHC4, WDR77, WDR83OS, WNT5A, XBP1, YIPF6, ZAP70, ZCCHC24, ZNF202, ZNF35, ZNF430, ZNF600, ZNF804A, ZRANB2

Column: 41598_2024_51681_MOESM3_ESM.xlsx-Supplementary_Table_2-Unnamed_25
Genes (9): ARHGAP1, ARHGDIA, EIF4A1, FSCN1, ITGA5, PSMD2, PTTG1, RHOG, RRAS

Column: 41598_2024_51681_MOESM3_ESM.xlsx-Supplementary_Table_2-Unnamed_26
Genes (12): AKR1C3, ALCAM, CALU, CXCL14, DKK3, GCLC, GPNMB, HOXD8, SLC2A3, ST13, THBS1, UGT1A6

Column: 41598_2024_51681_MOESM3_ESM.xlsx-Supplementary_Table_2-Unnamed_27
Genes (26): AREG, BDKRB2, CD24, CEACAM6, CNTN1, CYP1B1, DUSP4, EPAS1, F2RL1, FGB, GDF15, GLRX, ID4, ITGB5, LGSN, LTBP1, MAP7, MTUS1, NEDD9, NPTX1, PBX1, PON3, SIM2, SLC45A4, TENT2, TNS4

Column: 41598_2024_51681_MOESM3_ESM.xlsx-Supplementary_Table_2-Unnamed_28
Genes (224): ABL1, ALKBH1, ALKBH2, ALKBH3, APEX1, APEX2, APTX, ATM, ATP23, ATR, ATRX, BLM, BRCA1, BRCA2, BRIP1, CCNH, CDK7, CDKN1A, CETN2, CETN3, CHAF1A, CHAF1B, CHEK1, CHEK2, CIB1, CRY1, CRY2, CSNK1D, CSNK1E, DCLRE1A, DCLRE1B, DCLRE1C, DDB1, DDB2, DMC1, DUT, EME1, ENDOV, ERCC1, ERCC2, ERCC3, ERCC4, ERCC5, ERCC6, ERCC8, EXO1, FANCA, FANCB, FANCC, FANCD2, FANCE, FANCF, FANCG, FANCL, FANCM, FEN1, GADD45A, GADD45G, GTF2H1, GTF2H2, GTF2H3, GTF2H4, GTF2H5, H2AX, HMGB1, HMGB2, HUS1, LIG1, LIG3, LIG4, MAD1L1, MAD2L1, MAD2L2, MBD1, MBD2, MBD3, MBD4, MBD5, MGMT, MLH1, MLH3, MMS19, MNAT1, MPG, MRE11, MSH2, MSH3, MSH4, MSH5, MSH6, MTOR, MUS81, MUTYH, N4BP2, NBN, NEIL1, NEIL2, NEIL3, NTHL1, NUDT1, NUDT3, OGG1, PARP1, PARP2, PARP3, PARP4, PCNA, PMS1, PMS2, PNKP, POLA1, POLA2, POLB, POLD1, POLD2, POLD3, POLD4, POLE, POLE2, POLE3, POLE4, POLG, POLG2, POLH, POLI, POLK, POLL, POLM, POLN, POLQ, PRKDC, PTTG1, RAD1, RAD17, RAD18, RAD21, RAD23A, RAD23B, RAD50, RAD51, RAD51AP1, RAD51B, RAD51C, RAD51D, RAD52, RAD54B, RAD54L, RAD9A, RAD9B, RBBP4, RBBP8, RDM1, RECQL4, RECQL5, REV1, REV3L, RFC1, RFC2, RFC3, RFC4, RFC5, RIF1, RPA1, RPA2, RPA3, RPA4, RRM1, RRM2, RRM2B, RUVBL2, SEM1, SMC1A, SMC1B, SMC2, SMC3, SMC4, SMUG1, SPO11, SSRP1, SUMO1, SUPT16H, TDG, TDP1, TENT4A, TEP1, TERF1, TERF2, TERT, TINF2, TOP1, TOP2A, TOP2B, TOP3A, TOP3B, TOPBP1, TP53, TP53BP1, TP53I3, TP63, TP73, TREX1, TREX2, UBA1, UBE2A, UBE2B, UBE2D2, UBE2D3, UBE2I, UBE2L3, UBE2N, UBE2V2, UNG, WDR33, WRN, WRNIP1, XAB2, XPA, XPC, XRCC1, XRCC2, XRCC3, XRCC4, XRCC5, XRCC6

Column: 41598_2024_51681_MOESM3_ESM.xlsx-Supplementary_Table_2-Unnamed_29
Genes (145): ABCF2, ACHE, BLM, BRCA1, CCL2, CCL3, CCL4, CD209, CD28, CDC34, CDC45, CDC6, CDC7, CDK2, CDK2AP1, CENPE, CENPF, CHAF1A, CHAF1B, CHRAC1, CHTF18, CLEC4M, CRYAB, CTBP1, CTBP2, CXCL8, CXCR6, DEK, DNTT, DUT, EGF, EIF5A, FEN1, GINS2, GMNN, HTATSF1, IGF1, IGHMBP2, KAT7, LAMTOR5, LIG1, LIG3, LIG4, MCM2, MCM3, MCM3AP, MCM4, MCM5, MCM6, MCM7, MCM8, MCM9, MSH2, MYBBP1A, NAP1L1, NCOA6, NFIA, NFIB, NFIC, NFIX, NT5M, OPRK1, ORC1, ORC2, ORC3, ORC4, ORC5, ORC6, PCNA, PNKP, POLA1, POLA2, POLB, POLD1, POLD2, POLD3, POLD4, POLE2, POLE3, POLE4, POLG, POLG2, POLH, POLI, POLL, POLM, POLN, POLQ, POLRMT, PPIA, PPP2CA, PPP2CB, PPP2R1A, PPP2R1B, PPP2R3B, PRIM2, PTMS, PTTG1, PTTG2, PURA, RAD17, RAD9A, RBBP4, RBM14, RBMS1, REPIN1, REV1, REV3L, RFC1, RFC2, RFC3, RFC4, RFC5, RPA1, RPA2, RPA3, RPA4, RRM1, RRM2, S100A11, SET, SMC1A, SMC2, SMC3, SMC4, SSBP1, SUPT5H, SUV39H1, TENT4A, TEP1, TERT, TFAM, TMX1, TNIP1, TOM1L2, TOPBP1, TREX1, TSPYL2, TYMP, UBA1, UBE2A, UBE2B, UBP1, WDR33, WRNIP1
